Source: Rummagene, which extracts columns of genes from supplementary tables. Genes are given as human symbols even where the study used another organism, and not in the table's order.

Genes (33): ALMS1 ARID1A ARID1B ASPM CHD7 COBL COL22A1 COL4A2 CRACD CREBBP EP300 EPHA7 FMN2 KDM6A KMT2A KMT2B KMT2C KMT2D NOTCH1 NOTCH2 NOTCH3 NOTCH4 PBRM1 PDE4DIP PIK3CA PTEN RB1 RBL1 RBL2 SETD2 SLIT2 TP53 TP73
Column: 12276_2019_Article_349.nxml--Gene
Caption: (changing amino acid sequence) mutations at a rate of 8 per million nucleotides on average**2**  List of genes with recurrent mutations in SCLCGeorge20Cell cycle and apoptosisTP53RB1RBL1RBL2TP73NOTCH pathwayNOTCH1NOTCH2NOTCH3NOTCH4Epigenetic regulatorsCREBBPEP300KMT2AKMT2BKMT2CKMT2DKDM6ASETD2PBRM1ARID1AARID1BCHD7Regulators of cytoskeleton and cell adhesionALMS1ASPMPDE4DIPCOBLFMN2KIAA1211COL4A2COL22A1SLIT2Kinase signalingPIK3CAPTENEPHA7

Paper: PMC6906379
